Paper: PMC7350416
Gene lists read by software from the paper's tables and supplementary files (Rummagene). Names were converted to human gene symbols, whatever the organism studied; row order is not kept.

Column: fgene-11-00692.nxml--Genec
Caption: analysis separately revealed 12 candidate genes for LM-GWAS and 7 candidate genes for ssGWAS (**Table 3**)  Significant SNPs and related genes for four feed efficiency traitsPLCL2SIRT4PLA2G1BSPAM1HYAL4ENSSSCG00000016602PRELID2GPER1ACER2HK2TEX2ICAM2PDX1
Genes (12): ACER2 GPER1 HK2 HYAL4 ICAM2 PDX1 PLA2G1B PLCL2 PRELID2 SIRT4 SPAM1 TEX2
